Gene lists read by software from the paper's tables and supplementary files (Rummagene). Names were converted to human gene symbols, whatever the organism studied; row order is not kept.

Genes (113): PLEKHA2, SF3B3, COX18, GSR, DTWD2, GTPBP10, PEX26, SSR2, TIPE1, PHACTR4, ZNF329, ATG12, MRTO4, RSL1D1, C14orf119, CENPN, L2HGDH, PHAX, TAF8, NUP43, MMACHC, APOBEC3F, ZNF776, SDE2, GRSF1, HEATR3, SNX22, CRCP, CFLAR, FBXL18, OPA3, SLC35E3, VHL, PAICS, SLC35D4, APOL1, RINL, ZNF320, NOCT, CLN8, PGAM5, ZNF611, GINS1, QPCTL, MACC1, TNFRSF9, ZBTB8A, ATM, CYCS, F11R, CPT1A, METTL6, HAUS2, GATC, MTDH, POLR1B, NOM1, ZNF557, MPHOSPH8, PLEKHG2, ZNF765, MED18, GATD1, KIAA1143, GNL3L, FOXK1, TMEM192, POLH, FAM20B, PRR11, ZC3H12D, GJC1, INPP5B, ZYG11A, LYRM2, ZNF552, ZNF674, EEF2K, ALKBH4, ICMT, CBFA2T2, XPNPEP3, ZNF461, NOL9, NXPE3, SYNRG, ZNF500, GNPNAT1, RNF213, UGGT1, AP1S3, ERO1A, GGA2, H6PD, ZFP30, CDC27, ORAI2, CWF19L1, AKAP5, QRSL1, ZNF440, GOLGA3, SSR1, PEX13, MDM2, DENR, GINS4, ZNF714, ZNF264, TMT1A, PHC3, FOXRED2, FCF1
Column: 40659_2018_185_MOESM4_ESM.xlsx-Hoja1-Unnamed_5
Caption: A to G(I) changes in the 571 UTRs in tumor and normal tissues. Remarkably, 11**4**  Additional file 4. UTRs with an increased editing number on BC samples

Paper: PMC6172785
